Paper: PMC9316853
Source: Rummagene, which extracts columns of genes from supplementary tables. Genes are given as human symbols even where the study used another organism, and not in the table's order.

Column: v1.xml-Table_1-upstream_regulator
Genes (12): APOE DUSP1 ESR1 HOXA10 INSIG1 JAG2 KDM5A PTPN6 RICTOR TSC2 VCAN ZFP36

Column: v1.xml-Table_2-upstream_regulator
Genes (6): IFNB1 IFNL1 IRF3 IRF7 RICTOR STAT1

Column: v1.xml-Table_3-gene
Genes (6): GADD45A GADD45B HMOX1 KLF6 MCL1 SESN2
